Gene lists read by software from the paper's tables and supplementary files (Rummagene). Names were converted to human gene symbols, whatever the organism studied; row order is not kept.

Genes (11): MCAM, CD44, PECAM1, ITGB1, PDGFRB, SUSD2, NT5E, THY1, PTPRC, CD34, CD14
Column: v1.xml-Table_1-Unnamed_0; v1.xml-Table_2-Marker

Paper: PMC13708216
